Paper: PMC3963223
Source: Rummagene, which extracts columns of genes from supplementary tables. Genes are given as human symbols even where the study used another organism, and not in the table's order.

Column: BMRI2014-371397.nxml--Gene_name
Caption: of them may have strong relationship with gastric cancer and were discussed as follows. **Table 2**  Important candidate shortest path genes and their betweenness and permutation FDRsPCNACCND1MYCFOSRUNX1XRCC1DNMT1CXCL1
Genes (8): CCND1, CXCL1, DNMT1, FOS, MYC, PCNA, RUNX1, XRCC1
